Gene lists read by software from the paper's tables and supplementary files (Rummagene). Names were converted to human gene symbols, whatever the organism studied; row order is not kept.

Genes (2046): TMEM154 ADAMTS9 PDE9A C5orf15 TFEB CARD8 FLI1 CDKN2A SYNPO TOX RGS3 PEBP4 CHUK FAM222A PAX9 TMOD1 COLEC11 TUBA1C THEM6 SMARCA5 CLYBL H1-10 EPS15 ITPK1 PCGF3 HSH2D FADD EYA4 DCAF6 XXYLT1 PIEZO1 CCDC18 SLC22A5 PALLD HCN2 MOV10 BHLHE40 PPFIBP1 GRAMD1A PPP1R12A TENM2 PRKD2 PRSS8 CEACAM21 GAPDHS RALY MELTF SRSF5 OIP5 CSGALNACT1 NCBP2 WDR82 RBMS3 UBXN6 PRMT2IP ZNF410 NEDD4L IRAG1 CCND2 HNRNPK SNRPD3 NEXN RASA4 CALM1 PPP3CC NPSR1 WFIKKN2 IQCK CCDC91 FGD3 TPT1 HEXA LZTS1 MYOZ3 SEPTIN9 CSNK2A2 FGFR1 SHROOM3 ZIM2 TTYH2 ME3 STIM1 SHF CEACAM8 ADAP2 SETD7 PDE4C TOM1 THADA STKLD1 ATXN7L3 SYT15 CLDND1 ST3GAL6 ARIH1 MLEC SLC7A5 CHRM2 JDP2 ZNF503 CLMB COX14 CFAP410 NRG2 EPM2AIP1 DPYSL5 MASTL SMG1 USP3 VGLL4 TK2 TANK ITPKB MUC3A TRIM7 MAPKBP1 HSD17B2 SIX3 PRDM8 NKTR TRIP10 CHKA ZNF628 ZGPAT HAS2 SRGAP3 SGSM2 BMF XPC POC1B-GALNT4 RHBDL3 LY6E ACSM6 ADCY6 ZNF219 KCNJ2 FGL1 LPIN2 ZNF337 ACTR3C GAB2 ST3GAL2 VCAN CD63 PTN NFIB TSHR DAP EPHA4 SLC38A2 CPQ ST8SIA6 UCKL1 SZRD1 ST7 BACE1 USP54 SPINT1 LASP1 IGF2BP2 CIITA SYT7 PCDH9 NCBP1 SATB1 PBX4 CAPN12 CCL5 ACYP2 FUZ VIPR1 ALDH3B1 XPO1 NARF PTP4A3 HNRNPD CTIF UPK3B PPP1R9B CFLAR KLRG1 EHD2 ATP6V0E2 PRICKLE2 RIMBP2 TMEM51 IL2RB TSC22D1 MADD COTL1 GNAL AFAP1 PRKCA DCHS1 CFAP20 FILIP1 CD248 PDXDC1 EPN2 SPATA32 LMF1 NXPH3 BTN2A1 FLNC TCF7L2 ITGB1 TWF2 BCAS3 DYNC1LI2 SNX9 IMMT AGRP ALPK2 FBXO31 KCNIP2 VEPH1 IGF1 BCL7A CYP4Z1 ABR ATP8B1 ARHGEF19 ADGRF5 BMP8A LYRM4 BRPF3 CYYR1 KIAA1671 MUC5B BRD7 ZSCAN16 ZBTB21 FABP4 CYRIB FEM1B TBX4 BCL6 TBCD SSH2 FMO1 LARP7 SKOR1 HAVCR2 ELF3 CRPPA ETNK2 PTPN1 ZNF516 RBM38 FBXL2 TEAD1 GNG7 ANKRD44 TEDC2 DUSP16 CFAP418 IDI2 DSCAML1 BRD2 ACTN4 ERI2 FOXC2 ARID3A SCO2 GTF2E2 SYNDIG1 JAZF1 PLEKHA2 BDKRB1 LY6K MAPRE3 RASGRP1 MED8 RGL4 DES MCPH1 SLX4 SERTAD3 ADIRF ANKRD34C TMPRSS11F CEACAM1 PDLIM7 DIPK1B GLE1 WNT5A CSRP1 FMO5 TVP23A RNF43 LRSAM1 MBOAT1 PXDC1 RSRP1 CENPP ABCB9 MIA3 TANC2 FLNB GUCD1 SPATA13 ARHGDIA ADGRL2 MAP2K6 DDX39B ADGRG1 MYO9B NEURL1 EPS8L3 RASSF8 MDN1 RHEX PRRX2 PAXBP1 TMEM72 SNED1 CCDC28B ADAMTSL5 MORF4L2 PRMT8 PITPNA ZNF460 MYO18A SGMS1 USP6NL DNAI7 PRDM16 ITGA6 DLEU7 IL16 SLC30A4 CRIM1 PLIN3 CCL3 SWSAP1 CAMK4 MTHFD2L RECQL4 GCC2 DNAL1 PCED1B HSF1 ZSCAN5A DUS2 CSRP3 WRN FARP1 MAPK15 AGAP5 SPON2 FOXK2 GLYCTK SLC35E1 ZNF747 MYH4 SSR1 SEC16B PHLDA1 SSPN DDAH1 MYO1B ADCY9 HID1 RIPK1 CRY1 SLC25A45 MCRIP2 EID2B ZNF217 CEP57L1 TMF1 HIF1A PSD4 WWTR1 ACTC1 CHD4 DST PDZRN3 DGCR2 GAPDH ALKBH5 MAL HACL2 KLHL38 CTNNA1 OGT NEK6 FAM117A NUMA1 TMEM44 ZNF696 BCL7C SFSWAP RERE MAPK8IP3 SNCAIP PLA2G4E ARSG MTFR1L CTSD GRHL2 CALML3 SLC22A23 TRAF3IP2 TRIM6-TRIM34 WDR74 GARRE1 KRT23 SLC7A14 ZFPM1 THRB CDK5RAP3 NMRAL1 ENTPD3 CCND3 OXNAD1 SEMA3F UBE3B ANK1 PRKAG2 FAM107A TYMS ELK3 LIMD2 MTRFR CBX5 POPDC1 PTPRN2 ZBED5 THY1 SALL1 SPOCK2 CTBP1 ERO1A NKD1 MYRF KCNMA1 PKD2L2 TRIM38 KATNIP FAM13C CYP3A4 MARCHF10 CD8B MTCL1 EDNRB EPN3 DAAM2 PPP1R15B NAV2 LIG1 DCST1 IGLL5 PRKAR2B ADO LRRC75A MTA1 PTDSS2 C19orf25 BCL11A BAG5 DENND6B HM13 PEF1 ZNHIT2 ILK NECTIN1 ZC3HC1 ZNF341 MXRA7 PPP1R3B PTPRQ PYCR1 AFF3 LIFR CALR CLK3 BFSP2 ZNF775 RIPOR1 UST VPS35L CCDC85C HNRNPLL PBX1 NLRC5 LIF CEP164 C17orf100 GALNT18 HIPK1 EFEMP2 CERS4 FOXP1 SCUBE3 LIMA1 CTCF FAM135A GDI2 RPL22 BAALC ITK PAX5 MYH11 ZMYND10 SESN3 SLC9A9 EGFLAM HILPDA RPH3AL PAN3 SMAD3 TRABD2B PSMD6 SLC44A3 PDSS1 AXL PDK1 FRMD6 CALHM1 AMN1 FAM53B ADAMTS18 KRT13 UBAC2 CALHM2 KIRREL3 HOXA3 CENPN POPDC3 TLX1 GALNT2 HDAC5 ZNF365 ITPRIP CIRBP TBC1D4 ADGRL1 CST3 INPP4B MAPK6 HNF4A EXTL2 ASB18 HOXA7 NGF BEGAIN CACNA1S RASGRP3 FAM111A RAMAC SRSF11 TM7SF3 PRKCH PIK3CD MVB12A SLC6A17 RBBP8 CEACAM16 LRBA FOXD1 PPP4R1 C1QTNF7 PRIM2 UBE2R2 B3GNT8 PDE2A FNBP1 R3HDML DNTT AAK1 GABRA3 IGSF22 FHAD1 BAZ1A ARHGAP23 MAP3K1 IFI6 MID1IP1 APP ID2 PKIA TMEM50A OBI1 SEPTIN4 NSD3 KCTD21 ELL C16orf54 GNAO1 TANGO6 GNA15 RELT CYB561A3 MRGPRF CLCN6 G3BP2 WFDC1 PAPPA TOP1 TMEM123 HMMR KDM2B LAMA5 DCPS THAP7 AGK CTDSP2 IWS1 SPEF2 FOXP4 PRR29 ACTR3 E2F5 CEBPZOS RAD51 NDFIP2 TRHDE SKAP1 KIAA1614 CEPT1 SCG5 TSPAN14 MALT1 AK5 NCOR2 HDAC7 ECE1 AGBL4 MYO1D TOMM20L CFTR IFT80 RPAIN DENND3 MYL12A PTP4A2 KRTAP5-1 TRIM39 GLI2 KCNRG NTN1 GLCCI1 ZNF429 LAMP5 YPEL3 PHF21A PLXNC1 ELFN2 PANK2 PDCD4 SLC1A7 TTC22 RCL1 PDK2 UBQLN1 HEYL FUT3 GRK5 FCGR3A HDGFL3 ATXN1 HEY2 MIOS ZSWIM4 MIER3 TOB1 PRKAR1B PRR5L ZNF608 ISL2 RNF135 PTPRD ALDH1A3 TRAPPC12 PEX26 PDHB CADPS2 LIX1L VPS53 PRKD1 MMP25 BCL11B VIPR2 BZW1 CLDN11 ZNF780A EIF4E2 RGS6 NUP107 PDE4D MCM3AP EPHA2 NUP188 CTNNBIP1 ADAMTS3 PHACTR2 IRX1 MRPL38 ADD3 MAZ ENOSF1 ZNF652 ID4 ARHGAP28 MYH7 BNC2 ELP5 NXPE3 KCNQ2 PTPRK HEXIM2 AMZ2 DRC7 ABHD4 KRT7 CCDC146 CTNND1 EXOC2 DGAT2 DLG5 ARHGAP11A MYLK ASPRV1 PPP3R1 ZBTB10 HSD11B2 RPL10 ARIH2 EPB41L1 MYL6 ZCCHC24 TNS2 EGLN3 ARHGEF17 SATB2 BCDIN3D TGFB3 FKBP1A GATA6 PRDX2 FARSA GRK6 ASH1L VPS9D1 SMIM14 EVL HCAR1 RPEL1 SGMS2 SPSB4 GATAD2A IQGAP1 ATG13 SPMIP7 CTDSP1 TRABD DNMT3L UBE2D3 ZNF213 KMT2E CD27 TES ATP8B4 NDST1 LY86 ZEB2 HPN CCL3L3 HNRNPU MGAT3 GNA13 MRRF NFKB1 LSS LIPA SYT2 DGUOK TMEFF2 TGIF2-RAB5IF SLC16A4 WIPF1 RAB11B SLF2 PCF11 TIMM23B TTC7A RCAN3 TACC1 TMPRSS4 PAQR7 SLC6A12 FXYD6-FXYD2 FTO SEMA5A F2R TTC7B STEAP4 INTS3 SNRK MBNL1 SPINK9 RAET1E TSHZ3 MFSD6 KRT75 TUBB ESPN MME CNN2 ALKBH3 IER3 PRMT5 CALCRL CAPNS1 UBB NAPRT CFAP65 NPEPPS FAM174B ACSL6 MAST3 CXXC5 DAPK2 IL32 SAMD13 LYST BACH1 NRXN2 LMO3 MYO3B SKIDA1 PMP22 KBTBD11 NOL4L LRRC9 TRIM47 EML4 APBA2 POU2F3 MEF2C S100A6 KCNJ10 RGMB PHC2 MLLT6 PTPRG HSD17B1 DCAF1 SEC24B AKT1 ANXA2R PPFIA2 DLX6 NINJ2 TCF4 CLIP1 ENTPD6 EPS15L1 GARIN4 MKLN1 ELOA TTC39A ITGA1 CCR5 EZR RAPGEF3 TTYH1 HKDC1 GPR55 UNC5B PAX8 ASB1 LRP11 DLGAP1 LANCL1 SRCIN1 KLC1 QTMAN SUN2 LDLRAD4 HOXD8 ANKRD13B ACSF3 OGFRL1 ARF4 ZNF512 LY6D VDR INPP5B TRPM5 SLC25A29 RAD51B BAHD1 ACADVL BABAM2 GLIS2 PACRG TMEM82 ZMYND8 CEBPB AQP2 REV3L SPARC LGR4 CYREN CLDN18 SNX29 LURAP1L SARAF TCL1A SSTR5 ADAMTS5 ENG CYGB IQSEC3 KIF2C TULP4 STIM2 IRF3 FBXO11 SERPINA11 GPR61 FLOT2 SLCO2B1 DNMT1 DLG1 RHOQ U2AF2 CACNA1H YPEL2 CREB3L2 GALM TBC1D2B CIBAR1 LAMB1 MACROH2A1 DNAJC6 AATF PIP5K1C IMP3 MYT1L AKAP1 DSE IQCC PEX6 GZMB EPB41L3 CNIH3 CACNA1G VEGFA UGT1A7 CDH3 RPL18 NAPA TMC3 MYL12B JARID2 SNAP25 TYW3 COMMD1 TET2 ZNF512B PNKD CD247 MRAP ADPGK ANKH GRHL3 RASSF3 KANSL1 DOCK8 BCAS1 STK17A SLC30A3 UBTF CCN2 SSBP3 C6orf62 HOXB3 MST1 TNFAIP3 MCF2L CACNA1C VPS13B TUBB2A PSMD1 CSNK1A1 CXCR5 NFYC MTUS1 RNF138 ABCA1 CCDC32 ZIC4 COL15A1 NSG2 RPL23A CNPPD1 METTL9 RAP1A UCK2 TNRC6C SREBF2 KCTD1 NRP2 DDB2 CSPG4 RPL26L1 CD68 NEDD9 GREB1L TAL1 ZFPM2 MAP1LC3B MYOM1 SMCHD1 ALDH3A2 S100A11 CLASP1 IL17B GFM2 MGAT2 TGM4 SLC8A1 CLHC1 C21orf91 OPLAH CEP295 ZNF536 FOSL2 LMOD1 TNRC18 IL20RB ST18 PARP2 MYCL ITGB2 UNK GSTM1 TAT METTL6 NHERF1 LRP1 TRIM31 DSCAM BRMS1 FRMD3 EDEM2 LPP FARS2 ARNT2 PRKG1 VASH1 SACK1C CRYM TMEM184B TPPP PHF12 DIAPH1 PTPRE RARA ARRDC3 CSDC2 PURB WASF2 ATP1A1 PSMG3 PEMT FCRL3 BCL2L15 KIF5C RALGPS2 STARD13 AMOTL1 PRR12 TAC4 FBH1 ADRM1 TMED10 EPS8L2 HAPSTR1 SBNO1 HOXB6 PYGL POLH NUP153 NQO2 GRAMD2B DDIT4 MAL2 STXBP5 USP2 IGLL1 CBX8 MAML3 HOXA11 STAG2 SNX27 KDM4A MARCO CKMT2 ZBTB46 RASAL2 IFITM2 CDIN1 EMX2 ANKMY1 DNASE2 TAMALIN MED6 KIF13B BCL2L1 FEM1A CCN5 GOLGA8N LYZ HDAC2 TIPARP C14orf93 GNA11 CYP19A1 DEPTOR SACK1A GDPGP1 RUVBL1 SREK1 GJB4 RNF26 SLC25A25 HLA-DQB1 MRPL23 LSM1 IGF2R IGF1R PLP1 ARPP21 FOXN3 PLEK CAST NKX2-2 TSKU ORAI2 PPP1R16A RPS6KB2 ACTMAP MAMDC2 TXNDC11 GSAP CCDC54 PHB2 CDH1 MARCHF1 CBLL1 VSTM2B CFAP61 TSPAN18 SMG6 DLGAP4 TUB SP100 OR4F16 L2HGDH VPS51 ESAM ERAP1 CHD2 MTPN ARRDC1 PPM1F EGFL7 EEF1D MFSD1 MTX1 SP5 DMAC2L IFFO1 FAT3 ACSL5 GPN2 ESYT1 EPC1 CD44 COBLL1 ATP13A3 DDX11 SNX20 PRDM4 TUBB4B GBP5 SCN9A SELENOO ZNF710 RASGRF1 CCBE1 FOXD2 EMC10 PTPRN RNASEH2B AKAP13 EBF1 NTM CDH12 FSTL4 EHD4 BRD3 HEXIM1 SENP8 TFAP2A TAPBPL NR6A1 TMEM252 ARAP2 ASCC1 MTHFD1L LINGO1 SH3BP5 LAMA4 NKX2-1 FAM168A CELF2 RBPMS GATA2 RORA ENO1 HGS C2CD4D NR2F2 PFN2 NUAK1 TNFRSF10B KPNA1 IGFBP7 OLIG1 HECW2 BCAN SPEN ANKRD40 PTPN22 HSPB6 TLE5 RUNX3 PICK1 PEA15 LHFPL3 KCNE2 ATG9B MAPK8IP1 GRHL1 SOX7 PDX1 SHC1 B4GALT1 BNC1 SP2 ST6GAL2 CLEC16A ARHGAP5 CYP17A1 ANK2 STAT4 ZNRF3 NUDC KLF11 IL2RA RFX5 TMED7 PCBP3 TTN MARK4 PHACTR1 ZRANB2 SNAP47 MLLT1 HCFC1 TRAF4 SLC12A4 SOCS2 WDR90 LRATD2 OVOL1 FAH IFT70A TPRG1 LOXL2 RABL6 CCDC25 DNM3 LTBP2 LMTK1 WDR81 ZNF785 NFE2L1 HNF1A FMNL1 BCAR3 BET1L GATB NCF4 MBP CHRM3 C1RL BDNF RTN4RL1 GRIN3B HIVEP1 GSN GRIK1 ENC1 WASHC5 TMEM109 ADAMTS19 TMEM64 TRIM41 ROBO4 KCTD11 PATZ1 NOL10 GLYR1 IFITM3 STX3 ITPRIPL2 PFKFB3 SH3PXD2A TMCC2 KIAA1755 POLR2F CGNL1 ADAMDEC1 SAP30BP SLC6A1 SLC37A1 SBF2 LENG8 ABHD17C ATP10B KLK15 STEAP3 CLN8 DCTN2 SYNPO2L TTLL1 IFNAR2 UNC45A CRTC3 FRMD4A ABLIM3 PRDM6 NAMPT DNMBP PAG1 PRKCE SLC35E2B PNPO NRP1 BNIP2 MYADM NGFR SOX9 BCL10 LRRC28 ASAP2 SAMD4B PMEPA1 HSPB8 KCNJ16 CCM2L TMEM202 SPOCD1 CBFA2T3 SIPA1L1 MFSD12 NR4A1 E2F2 MYO5B TEX14 AGAP4 DNAJC19 ZNF511 BICD1 ARID1B KRABD1 PDPR PHACTR3 GALNT10 VPS26C ARL8B LPIN1 PPM1A EIF4A2 SYN3 EIF2B5 PFDN5 TSLIG2 WDR37 NCAM1 GFER IRAG2 UBXN10 PSMB9 PKNOX2 GAS6 SIX5 CORO1A NR2C2 HEBP1 PRSS22 SLC25A24 YEATS2 ARHGAP15 ADPRH CACNA1B ICA1 SMTN MEIS2 SLCO4A1 ASB6 TM4SF1 CACNB1 CPA5 SLC22A15 PLVAP RXYLT1 CCDC33 NOB1 SEC31A GOLM2 STRA6 LETM2 DCTN1 LOXL1 ADORA1 RTN4RL2 ERMAP SEC11A COBL IL6ST SPTBN5 HS2ST1 UCHL3 RCHY1 CD109 SLCO5A1 CRADD ASB15 CRLF3 ACADL TBC1D16 RAB6A NDUFV2 CFAP70 DICER1 NEK11 GRAPL C12orf57 SLC25A5 CCND1 INKA2 MTFR1 RNF185 KCNMB2 EMC1 WDR91 MPPE1 MMRN2 ISLR CUL9 SPAG16 PGLS NOX5 CFAP20DC PLPP1 INF2 SUPT3H NAB1 ELMO2 LRRC2 SLC35D4 HBP1 UBE2I GTF2A1 CCDC180 ATP5IF1 IL6R TSPAN3 TMEM167B ELL2 KDR DRC8 GMFG GFOD1 LGALS8 ATXN7L3B PDZD2 B3GALT1 WDR86 DAGLA PMM2 FAM194C PLA2G15 ATP5MG LRRN1 MAFG ASAH1 NFIA PLEKHA6 ARL10 TMEM11 RIPOR3 TCF20 RASSF4 NFASC CELF3 SLC1A2 MFAP2 ARL2BP SMARCA2 CAPS CATIP NRSN2 LRRN2 DGKA CNST HNRNPA3 TIAM2 GRB2 SPHK2 AMPD2 IRF2BP2 THSD4 MPRIP PROSER2 CBR3 FAM53C EGFR GPR65 STAT5B MYO7B TGFBRAP1 TMEM234 C4B CHLSN GALNT7 TAB2 TRPV2 MFSD11 HLA-F CAMK2G TNFSF18 KDM4C CAV1 DENND2B TBC1D7 FOXO6 ATPSCKMT SRSF4 LUC7L2 RABGAP1L PPM1B HK2 ANKRD42 LARGE1 NEURL1B BID MYADML2 HLX SPTBN1 FCGR2B PAK4 FAM120A COL16A1 RFPL1 BLK ADSL UNC119B HSD11B1 CUX1 CD48 ZNF292 ZBTB43 CACNA2D4 AHI1 KLF16 MNX1 SIK3 GNAS RAB1A KCNJ4 RAI14 COL4A2 SOX2 ZNRF2 IQCJ-SCHIP1 LRRK1 SCAP ZFYVE28 C11orf96 STEAP1 CDC123 PRKRA SLC39A13 NRIP1 MGRN1 COL5A2 NECTIN3 JAG1 SPNS3 EPN1 CERS2 LIPC NXN WWOX MATN1 BASP1 TNS1 L3MBTL2 ITGA9 TXNRD1 ANKRD12 ZNF668 CXCL14 RIPK4 KDM8 TMEM233 SIAH2 AKAP6 SLC27A1 PNP YY1 GREM1 COG5 LBX2 ADSS2 TMPO CCDC13 HHATL NDUFB6 SORBS3 CRTAP GGCT NPRL3 TM6SF1 PPP2R5A VPS37B DLG2 PSMA3 ISL1 HECA UPB1 IDO2 IGFBP5 OXR1 SLC6A9 CCR10 ZNF200 NRGN EDRF1 UVRAG NCK2 STARD7 RAP1GAP2 HEATR1 IKZF4 RNF224 KCND3 RHOF RCSD1 PTGDR2 MACROD2 GUCY2C KANK1 DENND1B BBOX1 SCUBE1 GJA5 STAMBPL1 PNPLA2 PTP4A1 CDK2AP1 RINL IER2 USP7 NPNT GNG12 RUFY2 ARAP1 NFE2L2 FAM20A MYH14 MEDAG RDH10 CDC42EP3 PNISR RMDN2 DIP2C SPNS2 DPP4 KRT73 SRPK2 NOP53 PDE4DIP DYRK3 DDX52 SRD5A3 PIK3R3 TEAD2 IPO9 MAP6 DCAF8 TOMM34 TAGAP CYFIP2 TPD52 PLCG2 NPY4R SLC14A2 FAM228B CCNYL1 TM4SF19 DOCK6 INO80D NUB1 CEP63 CMSS1 GLIPR1 PTPRB CRBN GTSF1 NDUFS7 TSPAN4 IQGAP2 TUBB4A HLF PRKG2 POLRMT ETS1 PPP1R35 RMI2 ICAM1 PKN2 MFAP3L SGCA CD37 NUF2 SIM2 GABRP EEIG1 IL21R ZNRF1 NDP ACSM5 EXOSC4 ELN ACMSD TLN2 MXI1 RNF144A CAPN1 SCN1A XRCC3 FHL2 NFATC3 IGF2BP1 ATOX1 ZNF474 MEIS1 PRKCZ DHCR7 RPTOR DDX59 HLA-A FGF1 PDE6B COL4A3 GRK3 RNF186 TMPRSS6 CTNS FAM110B EML2 PEX5L INTS6 PANX1 TXLNB FAM219B SLC20A2 MORC3 POU2AF1 SLC24A3 CDC14A LMBR1 PODN CALM3 ARMC5 SLC5A10 USP22 NOTCH1 SLC2A9 C8orf34 LRRC32 CARHSP1 CAMTA2 SLC25A26 ZFHX4 RND2 CLCF1 SH3GL1 SPEG FHDC1 RRP12 SESN1 SORBS2 IER5L TPM1 LRP2BP TARBP2 SCO1 TPGS1 BAZ2B RDH13 IGFL2 MICAL2 CLUH NIN PHLDB1 LCT CACTIN ITGB3 PHF11 SCARA5 KTN1 CUEDC1 NNT HDAC11 LMNTD2 VAC14 TRIM37 MYCN IDH1 NUDT3 GP6 ZFHX2 ATG101 NHSL1 RFX2 TUBA1B DTNB SCG3 MZF1 TLCD1 RBP2 ARHGEF2 TRIM25 CYTH2 IDS SEC62 CENPO MEOX2 AK9 THBS2 COL5A1 ITGA2 RAB2A PHKA2 SCGB1A1 GIGYF2 PRTG ANKRD11 SMAD1 GET4 CDK6 RRP7A TOR1AIP1 CARD11 BCAT1 SYT9 GLIS3 BTBD1 PDPK1 PDYN SEC14L1 FAM107B FLCN ABCB8 SLC45A4 OXA1L VIM ACOT13 CHRM1 COL18A1 TUBB3 HMGA2 STEAP1B P4HB ZBTB44 TTC23 PDE7B ELMOD3 FAR2 ARHGAP26 MYO9A FAM13A MED15 ARHGAP27 PPIB MYOM3 ARHGEF25 ABHD2 CNOT2 ZNFX1 SAMD12 AKR1C2 PRRX1 PHKG2 DNAJB13 SIDT2 SHE TBC1D8 MSI2 GNPTG RIPOR2 KLHL42 TBX5 CMYA5 ANKRD33B SCTR ARRB1 DHRS13 ZBTB20 HPD MVP TTC39C LAMA2 RUNX2 NEK8 PPFIBP2 AOPEP SRRM2 HMCN1 DPYSL3 RHOBTB2 SNX6 DSC1 ILRUN CD82 MPND NACC1 LATS2 NREP TMEM209 PRSS23 RAI1 KNG1 CEBPA CHST6 MST1R PER2 SELENOI SCIMP SEMA6A WARS1 BLTP2 CDR2 PITPNM2 PROX1 CREB1 OAZ2 TMEM144 CLCA4 TRDN ACTBL2 SLC26A9 SELPLG CLDN14 SFN CRNN HOXB13 NOP14 EDIL3 SORD U2SURP INHBA DRAM2 CD81 MACROD1 PLBD1 KIAA1549L SORL1 TMEM266 PXN TONSL RMP64 TLCD4-RWDD3 GLS KRT86 DSG4 SLC17A6 ARHGAP31 MNT CAPN9 NFIX BICRA SSRP1 HOXC11 TNRC6A CDKL3 SCN3A TIMP2 B4GALT6 RPL38 INS-IGF2 TIPE3 KCNQ1 CDC42BPA SLC9A3 LAMC1 ANKS3 AHNAK RFTN1 DNAH17 RITA1 PPP2R5C RETREG1 TASOR2 WWC3 PRDM15 LTA4H MCUB ZNF19 SVIL MAX NTSR1 TMEM63A DHCR24 PUSL1 DMPK ENTPD1 SERINC5 PTCH1 IRX4 GCLC ZNF80 PTHLH TNFRSF14 SOBP NDUFAF6
Column: 42003_2026_10306_MOESM4_ESM.xlsx-Supplementary_Data_1-Unnamed_13

Genes (2029): GATB ARHGDIA RUFY2 EPS8L2 ZNF512B DNASE2 TTLL1 SLX4 PDZRN3 UBXN6 PPP2R5A PAX9 TSPAN3 SPMIP7 PDE6B DAAM2 RAB2A FMNL1 THSD4 ZNF780A CLDN14 MTX1 PFKFB3 SLC35D4 SLC24A3 CALCRL IFT70A RAMAC ATPSCKMT PDE4DIP GRIK1 CCN2 PLXNC1 ARIH1 CPQ CTNNBIP1 DSC1 MAPRE3 C4B CACNA1B HK2 GP6 PRKCH ZNF410 GIGYF2 SRPK2 AFAP1 MIA3 FNBP1 UCK2 SEC31A DPYSL3 RNF185 TRAF3IP2 MAPK15 CDKL3 LY6K SKIDA1 GET4 NEK6 MUC3A CDH1 ILK KCNJ10 SHC1 EIF4E2 GNAS CDR2 GTSF1 POPDC1 HMCN1 INTS3 COL18A1 MIER3 PPFIBP1 LGR4 C19orf25 CACNA1C TTC7A PITPNA MEDAG MARCO BET1L MAL TRPM5 SERTAD3 SLC20A2 ARHGAP28 LARGE1 DHCR7 BCL7C STEAP4 SEPTIN4 RETREG1 EPS15L1 CLDN11 ALKBH5 ACSM5 NOP53 FAR2 C8orf34 C14orf93 SCIMP RPAIN TCF20 PPP3R1 MAFG RIPK1 STK17A KIAA1671 DLGAP1 ITGB1 TRABD ANKRD44 KTN1 MBNL1 ENTPD1 CEACAM8 SLC38A2 BASP1 EGFR BCL11B RGMB ESPN SH3BP5 CNN2 GSTM1 EPB41L1 WASHC5 DUS2 LARP7 KLHL38 ERO1A MYCN NDST1 RIMBP2 SMARCA5 UBE2I BLK CKMT2 ATG13 NAMPT HILPDA MTHFD1L HOXB3 ANKRD42 WRN COX14 ADAMTS18 HKDC1 QTMAN TTC7B CD109 HEXA CLCN6 PDLIM7 RPEL1 STX3 MYOM3 EXOC2 KNG1 CLASP1 NXN HNRNPK DNAH17 FAM107B TMED7 HEYL KCNQ2 ZFHX4 DYNC1LI2 ABHD17C MATN1 PSMD6 ELP5 SLC22A15 IL20RB TPT1 MZF1 RMP64 TPM1 TMOD1 SARAF CYGB LAMA4 CFAP418 PODN PRDM6 MPRIP SPTBN1 SYNPO ILRUN ZSCAN5A PEMT PRRX1 DDIT4 PTN EIF4A2 LASP1 CLDN18 SLC25A45 SMARCA2 TRPV2 NKX2-1 SOCS2 SSBP3 NAB1 IGFL2 NRSN2 IGFBP5 SEMA5A STARD13 PCED1B TMCC2 SLC25A25 OLIG1 TONSL KIF2C TAMALIN UPB1 LIMA1 OPLAH ITK ZFPM1 CEP57L1 DLG2 DNAL1 GALNT18 ZNF292 NUP188 HOXA7 MST1R ANKRD33B SNX6 MARCHF10 FABP4 ADCY6 ZNRF2 RNASEH2B PRKAR2B PHLDB1 KRT13 CCDC32 GARRE1 SEPTIN2 TMEM234 LMTK1 SLC30A4 CD81 CIBAR1 TNS1 RPL38 AMZ2 PRDX2 ZBTB10 CMYA5 GUCD1 PNPO TBC1D2B BID TES SAMD13 KDM2B TRIP10 MACROD1 CAMK2G DST GALNT2 TK2 RXYLT1 IGFBP7 NRGN SORL1 HOXB6 STEAP1 LPIN2 ARHGEF17 DENND3 ARF4 EPN1 TRIM6-TRIM34 SCG5 PTPRQ ZNF536 CD248 ISL2 WIPF1 AKAP13 SELENOI HEXIM2 MELTF MMP25 RPL26L1 ADSL TMPRSS4 SPOCD1 DEPTOR MYT1L KRT7 BCL10 INKA2 INHBA AHNAK EEF1D ELL2 CBLL1 GRHL3 ANKMY1 FBH1 PTPN1 POPDC3 LRRN2 ZNF200 MLLT1 BTN2A1 PDX1 RBPMS PSMD1 TEX14 NARF KRT75 GMFG LRP2BP WDR86 NTN1 PDCD4 ITGB2 HDAC11 MYL12A TRIM7 KCNJ16 NSG2 PRMT2IP SOX9 C1QTNF7 ADO RRP12 MYADML2 NHERF1 ACADL ASAP2 PRKD1 DCHS1 MVB12A CYREN ACSL5 ARHGEF19 SLC7A5 KCTD21 PLVAP TAB2 KCNMB2 KCNIP2 EBF1 PPM1F NEURL1 HEATR1 MED15 GPR61 RITA1 AMPD2 ANK1 FAM219B SNX27 SHROOM3 PPFIBP2 CLMB PLEKHA6 PHLDA1 TMEM44 TGM4 CHRM1 ACYP2 GRHL1 ARAP1 WDR90 PKIA GARS1 SNX20 TRIM38 MBP CFAP20 DLG1 AK9 NFIB APBA2 IGSF22 HLX MEIS1 PANK2 IGF1 OBI1 UBE2D3 TMEM11 ADAMTS5 WASF2 COL5A2 RAB11B PSMG3 GDPGP1 DES BRD7 BLTP2 ELMO2 CD247 PACRG DCAF1 FOXP1 GAS6 NACC1 DNMT1 LRP11 PAXBP1 ZNF365 S100A11 TCL1A PHF11 GRK3 IGF2R FGFR1 DDX39B HCAR1 SAP30BP HAPSTR1 RAPGEF3 RAI1 SSTR5 PDSS1 TMEM184B TVP23A SAMD12 SCN1A SHE LRRC28 SSH2 GSAP ATP6V0E2 LRRC9 EGLN3 SCARA5 STAMBPL1 ACSF3 NOTCH1 CST3 NUB1 FHDC1 ATOX1 DCTN1 PTGDR2 ZC3HC1 BCAR3 MKLN1 PHACTR1 SCN9A KLRG1 TIMM23B PHACTR3 THY1 CSGALNACT1 IFT80 PRR29 CFAP61 VPS35L LRRK1 RIPOR1 VPS51 GLIS3 ADAMTS19 SPSB4 ADPGK DNAJB13 LMOD1 DRC7 TM7SF3 BHLHE40 FRMD3 MFSD12 DNTT ADGRE5 SLCO4A1 BAZ2B SERPINA11 PLBD1 BBOX1 NINJ2 PXN FOXD1 HDAC7 UGT1A7 SIK3 CCM2L MASTL GARIN4 MVP EFEMP2 TTC22 TSPAN18 B4GALT1 CNIH3 MTUS1 IL2RA USP2 PPM1A FGF1 ITGA6 TMC3 DLEU7 DENND1B XPC GNA15 WWC3 CRY1 TRIM39 GDI2 PPP2R5C CLHC1 SCAP RHOF ZNF19 SOX2 PLEKHA2 RNF26 JAZF1 CENPP CHST6 CXXC5 S100A6 ENTPD3 NPEPPS PAX8 SPATA32 SLC22A5 ELMOD3 SLC44A3 SHF SUPT3H CATIP CEACAM1 SRSF4 GNA13 SLF2 EMX2 SLC35E2B ATP8B1 FSTL4 CHUK CSNK2A2 SCO1 GTF2A1 THRB KANSL1 MST1 NEK11 CACNA2D4 DGUOK ITGA2 DUSP16 UPK3B JDP2 GAB2 CSRP1 MTCL1 CLIP1 TPRG1 COLEC11 PURB MRPL23 C5orf15 SLC22A23 NEDD4L TAL1 FAH FCGR3A LY6E RASAL2 KCND3 FOXP4 DIPK1B MAST3 PYCR1 NRIP1 PXDC1 NPNT KDM4C IRX1 KIAA1755 PHKA2 KATNIP ADIRF MYO7B ZSWIM4 MCRIP2 FLNB SLCO2B1 SSRP1 IDH1 ARSG ZNF710 APP ZNF213 ARHGAP5 DENND6B MGAT3 ST7 GALNT10 IER3 TTC39A CNST CALM3 ZNF511 ASB6 HNF1A MYO5B IMMT TOX BCAS3 ADGRF5 TLCD1 SGSM2 SPNS2 CDC42BPA SGCA CHD4 NDUFS7 KLHL42 RARA ANKRD34C RMI2 CNOT2 NTM TAT CERS2 TSLIG2 PHKG2 IL32 ADSS2 TMEM82 ELF3 KCNE2 PLEK ADD3 EDNRB SIM2 PAX5 NKD1 DYRK3 TIPE3 PLPP1 BTBD1 VPS37B EPC1 CBX5 PTPN22 ZMYND10 USP22 KRTAP5-1 RNF138 CREB3L2 ID4 NUF2 HACL2 CSPG4 DDX11 CFAP410 LYZ KCTD1 CYP17A1 ZNF785 ALDH3A2 TAPBPL NEURL1B BABAM2 RASGRP3 CADPS2 KCNJ2 IL21R SSPN RPL23A NUDC CRTAP HIF1A PLCG2 NQO2 CUEDC1 PTPRN2 FOXO6 FGL1 KANK1 PHB2 SLCO5A1 TARBP2 DENND2B CD27 GREM1 GPN2 ZNF668 BDNF ZBTB21 PAN3 ASAH1 ACTMAP PPIB EGFLAM NRP1 LETM2 IFITM2 JARID2 HM13 WDR37 EDRF1 CERS4 PBX1 METTL6 ACTR3C PRDM4 GATAD2A MYL12B TSHR ADGRG1 INO80D GNG7 CFAP70 STRA6 FRMD4A TRIM25 CCND1 HECA PRMT5 SLC12A4 TET2 PRDM15 CDIN1 TIAM2 TAC4 JAG1 INPP4B MCUB SNCAIP RIPOR3 NKX2-2 MFAP2 SCUBE3 PPFIA2 NR2C2 SYT7 TGFB3 ASB18 RPL10 CEP295 HNRNPU RUNX2 COL4A3 ABLIM3 CDC42EP3 DOCK8 CD68 GNA11 CEPT1 ZNF696 RFTN1 DCPS CD82 NFE2L1 ITGA1 ADGRL1 IGLL1 RCAN3 SP100 SORD ADORA1 HLA-F ZGPAT ZBTB46 NAPRT TTN CEP63 UVRAG G3BP2 REV3L TRIM41 POU2F3 UCKL1 NPRL3 PDK1 PKN2 GLCCI1 IGF2BP2 TPGS1 TOMM34 RGL4 GPR55 DLGAP4 CFAP65 PKD2L2 FAM13C ABHD2 SLC1A2 OXA1L SEC11A CDK5RAP3 PNPLA2 VIPR1 BCL2L15 SLC25A5 SCG3 FMO1 ZCCHC24 POU2AF1 MYO3B SGMS1 DPYSL5 TUBA1B BFSP2 SKAP1 YPEL3 TWF2 PSD4 GFER PEBP4 IQCC PRKG2 NMRAL1 EYA4 NNT MARCHF1 C16orf54 CEP164 MADD BCAS1 MAMDC2 SESN1 RGS6 MYO18A UBAC2 ANK2 ZIC4 C11orf96 FAM53C CRADD DDB2 KIF13B NCBP1 BEGAIN C6orf62 RSRP1 ESYT1 RUVBL1 RAP1A TUBB4B LENG8 MBOAT1 IL6R MAPK6 PPP1R15B TSC22D1 MTPN LRRC32 CACNA1S ZNF775 DLX6 MFSD11 NUAK1 KPNA1 MYO9A HDGFL3 FLOT2 TM6SF1 DAPK2 CLYBL NUMA1 NFATC3 MICAL2 SEC62 EZR VIPR2 CCDC33 NREP RMDN2 ZNFX1 NR2F2 RBBP8 TBX4 RIPK4 HMGA2 IGF2BP1 SREK1 PHF12 STXBP5 CALHM2 LIFR PTPRN TSHZ3 PIP5K1C CAMTA2 TMEM202 CRNN HS2ST1 BACE1 SRRM2 LBX2 MYO9B PTP4A1 SMAD1 LAMA5 KDR BACH1 ARHGEF25 ARRDC1 ELK3 SRD5A3 NECTIN1 ATP8B4 SH3GL1 UNC119B CALHM1 TBC1D16 SETD7 SLC39A13 ICA1 PITPNM2 TASOR2 DNMT3L LRATD2 EPS15 PDPR PLP1 SLC1A7 PANX1 PRKD2 PDE7B PRDM16 PDE4D CTNND1 GSN FBXO31 HGS MFSD6 TANC2 TM4SF1 NDUFB6 H1-10 STIM2 MXI1 PICK1 SPINT1 NAV2 HIVEP1 RCL1 OAZ2 DGAT2 DCST1 PRKAR1B RABL6 IWS1 E2F2 DHRS13 ELN PCDH9 SYT2 LIMD2 KCNMA1 LINGO1 RALGPS2 CDK2AP1 BZW1 MAP2K6 ATP10B SLC9A9 HSD17B2 BCL2L1 GZMB EDIL3 NDUFV2 COL15A1 PRRX2 KDM4A NTSR1 LRBA TGFBRAP1 MACROD2 OXR1 BRD3 TMEM51 MGAT2 ALKBH3 ABCB8 MYO1D TTYH2 ARL2BP USP6NL LHFPL3 NFKB1 TMEM109 TM4SF19 SPEG RTN4RL1 CHRM2 RPL18 SNX9 NXPE3 LIF SLC25A26 TYMS HSPB6 TNRC18 TPD52 TLCD4-RWDD3 TBX5 DSE HEBP1 VASH1 CLN8 SIPA1L1 KRT86 ELFN2 MDN1 HCN2 TNRC6A SNX29 TUBB PDZD2 DLG5 RAB1A ARMC5 NOP14 CPA5 CTBP1 KIAA1614 SRSF11 BRPF3 KRT23 CARD8 SLC8A1 OXNAD1 CCND2 CBX8 OGT KCNJ4 MFSD1 GABRP NOL4L ATP5MG ZNRF1 PMEPA1 PRMT8 AHI1 MID1IP1 IRAG1 FAM20A IGF1R THAP7 ZBTB43 HOXA10-HOXA9 SMTN INPP5B ANKRD11 RFX2 FXYD6-FXYD2 ZEB2 ATXN7L3B BICRA RALY PRIM2 ZNF217 RNF135 HNRNPLL TCF4 TIPARP CLCA4 AQP2 TUBA1C TOB1 DTNB STAG2 NXPH3 ARHGAP26 IGLL5 MLEC MGRN1 AGK SLC25A29 PAK4 FMC1-LUC7L2 RUNX3 CD44 SEPTIN9 PTHLH TXLNB XPO1 ITPRIP NR6A1 UNK CCDC54 LAMP5 CHKA PPP1R12A CCDC13 P4HB COL16A1 MED6 COL5A1 CTNS SCUBE1 MARK4 ZNF512 IFITM3 ITPRIPL2 FTO DNAJC19 PRR36 RASSF8 CHD2 ENC1 POLH PALLD SRSF5 CENPN SCTR USP3 PATZ1 DSCAM HMMR RPH3AL TLX1 IRAG2 GLE1 PHC2 NFIX IL17B LAMB1 LOXL2 MEF2C SLC6A9 CCDC180 EML2 BNC1 PNKD TOR1AIP1 FARS2 NHSL1 CSDC2 NDFIP2 MTFR1 PDYN PRKG1 LYST TAGAP PSMA3 RRP7A EPB41L3 ADAP2 GRAMD2B MTRFR RASGRF1 LSM1 HOXC11 YY1 ECE1 CROCC2 SFSWAP SLC7A14 MAP6 MAPK8IP1 SRGAP3 FAM111A CEBPZOS LY86 SPINK9 SMIM14 NFIA ADAMTSL5 BAHD1 MAML3 ASH1L RBP2 RTN4RL2 GRB2 NPY4R ADGRL2 UBB TRAF4 HID1 RAI14 NKTR THBS2 GRIN3B ADRM1 ARID3A ADCY9 HAS2 FAM110B DNAJC6 ISLR HPN ISL1 ZRANB2 ADAMDEC1 NUP153 KLF16 KBTBD11 SALL1 TMPRSS6 MEOX2 NGFR ALDH1A3 CXCR5 ATP5IF1 ENOSF1 SPON2 FMO5 UBXN10 HAVCR2 BCAT1 PCF11 SLC6A1 YPEL2 GCLC MYO1B FEM1B DNMBP PFN2 NRG2 DAP IFNAR2 TOM1 ZNF503 HDAC2 HSH2D DIAPH1 FBXL2 IL16 ZMYND8 TULP4 ARHGAP11A THADA AXL GLS HSD11B1 NCF4 TNFAIP3 DCTN2 CLEC16A GRK5 RND2 MALT1 MUC5B PTCH1 ZNF429 NEK8 ASCC1 AKR1C2 VGLL4 SLC5A10 LTBP2 CEBPB SNRPD3 FAT3 ARL10 TMED10 RNF224 GATA2 ZNF516 LMO3 MRPL38 MCF2L FBXO11 PNP CNPPD1 TSPAN14 SLC26A9 EPN2 AAK1 B4GALT6 DSG4 TSPAN4 AKAP6 SWSAP1 TYW3 TENM2 POLR2F TMPO ITPKB EML4 NCBP2 PPP1R35 PLA2G4E MYH11 CACNB1 FOXD2 STKLD1 MAP1LC3B MCM3AP SEC24B SAMD4B E2F5 CCDC146 ACSL6 ME3 TRHDE SMAD3 DICER1 FAM107A RABGAP1L IQCK CDC14A ETNK2 IL2RB UBE3B WWOX SPHK2 ENG MNT NFYC SLC27A1 RELT FOXN3 C12orf57 TOMM20L PBX4 ACMSD NPSR1 ZNF80 COMMD1 EVL ATP13A3 FKBP1A SLC30A3 EMC10 AKAP1 CYRIB SVIL CSNK1A1 IMP3 LPP RASSF4 HLA-DQB1 GABRA3 MACROH2A1 RBM38 GRHL2 ZNF474 USP7 NPIPB12 TNRC6C ZBTB20 ACTC1 ITPK1 CD63 VEPH1 WFIKKN2 EIF2B5 RDH13 AOPEP TMEM63A BCDIN3D RASSF3 C21orf91 LURAP1L CORO1A LIG1 SMG6 PEX26 BCL6 IQGAP1 TXNRD1 CRTC3 PPP1R9B RPL22 VPS13B SZRD1 HPD IER2 CAPN1 UNC5B MYH7 SIX5 ABCA1 ERMAP LY6D PRR5L LOXL1 NFE2L2 SPEF2 TCF7L2 PAPPA TRDN BCL7A FOXC2 ATXN1 B3GALT1 VCAN NUP107 SOBP EGFL7 TANK ACTN4 SLC16A4 MORC3 RBMS3 RAB6A ZNF652 CACNA1G TFEB NEDD9 ENO1 BRMS1 TBC1D8 EXTL2 HDAC5 PRDM8 TOP1 SYNPO2L CACNA1H MPPE1 CFTR MRRF ID2 DRAM2 SYNDIG1 DIP2C CEACAM16 FGD3 KCNRG FCRL3 AGRP METTL9 PDXDC1 PCBP3 SPAG16 C1RL FUT3 TLE5 PNISR GAPDH TRIM47 ZFPM2 COBL OVOL1 GLIS2 STIM1 PMM2 PTDSS2 RNF186 RAP1GAP2 GLYCTK FADD TMEM233 FAM120A PRKCA TFAP2A SLC9A3 SELPLG TTC39C PEA15 NEXN TPPP ZNF460 NRXN2 TMEM266 CDH12 RASGRP1 CBR3 SMCHD1 PRSS22 MCPH1 IRF3 SPOCK2 PTPRK PRR12 PDE2A SATB1 SNAP25 CLK3 SH3PXD2A CAPN9 CHRM3 BDKRB1 SACK1A TACC1 IKZF4 ARHGAP15 SATB2 IQGAP2 ST3GAL2 CD8B TLN2 ACADVL ACTBL2 IQSEC3 ACOT13 SPEN TSKU AMOTL1 WDR82 HNF4A INF2 PYGL MAP3K1 ORAI2 ASB1 MPND SLC35E1 WFDC1 MRGPRF VPS53 CCDC28B MTA1 HNRNPA3 DRC8 CEBPA CRBN SLC37A1 MXRA7 NR4A1 B3GNT8 SELENOO WDR74 KCNQ1 RAET1E MAX NCOR2 ZBTB44 EPHA4 DGKA ARHGEF2 SFN CHLSN DNAI7 RINL CCDC18 EXOSC4 TEAD2 EMC1 ADAMTS9 PIEZO1 LRP1 LYRM4 KRABD1 SLC25A24 TRAPPC12 ARL8B MYLK KLK15 PROX1 TMEM167B SCN3A RFX5 ESAM DGCR2 PDPK1 NCAM1 CALML3 RASA4 PPP3CC NOL10 NGF EPM2AIP1 SYN3 CTSD ZFYVE28 U2AF2 HOXA11 TMEM144 SREBF2 NDP CSRP3 CCR5 INTS6 STARD7 FLCN ZIM2 LRRC75A FAM194C ASB15 THEM6 ABCB9 LZTS1 DPP4 CALM1 CLCF1 LDLRAD4 ARID1B GPR65 MEIS2 ARHGAP31 POLRMT GJB4 SERINC5 CYP4Z1 GTF2E2 PDE9A MTFR1L CFLAR RHBDL3 CENPO SLC2A9 HNRNPD PGLS LRRN1 HOXB13 CEACAM21 FOXK2 DNM3 GRAPL PLIN3 HCFC1 LMNTD2 PKNOX2 VPS26C LIPC HSPB8 TRABD2B PPP4R1 KIF5C CACTIN PHF21A CBFA2T3 WARS1 CELF3 SSR1 SLC6A17 GNG12 SENP8 PMP22 RAD51B MAPK8IP3 FLI1 CALR PPP1R3B CCDC25 EPN3 CYP19A1 UST L2HGDH CCBE1 AMN1 RECQL4 TRIM31 CCDC85C DCAF6 IDI2 ZNF219 GNPTG GLIPR1 AGBL4 CTDSP1 FARP1 LSS ZNF747 PAG1 COBLL1 SNAP47 ST6GAL2 ITGB3 EPHA2 GBP5 HLF VEGFA LATS2 HHATL SLC17A6 U2SURP SLC14A2 BRD2 ENTPD6 BMF PSMB9 L3MBTL2 RIPOR2 ARRDC3 ALPK2 HSF1 NFASC COG5 PTPRE ETS1 CYTH2 NECTIN3 CTCF PRSS23 RNF144A FUZ ZBED5 SEMA3F LANCL1 UBTF MYOZ3 NSD3 MYRF CGNL1 KMT2E SYT15 LCT CAMK4 IER5L GUCY2C FAM240C MYOM1 HOXD8 INS-IGF2 IDO2 TNFSF18 GGCT F2R MNX1 ZNRF3 DSCAML1 CAPS TBCD GNAL MOV10 BAZ1A PFDN5 CAPNS1 SORBS3 PRKAG2 CRYM HSD17B1 MORF4L2 ATP1A1 ABHD4 HBP1 GOLGA8N CYFIP2 TBC1D4 CD37 MYH4 ANKRD13B RHOQ ARNT2 DDAH1 MAL2 PHACTR2 SPTBN5 CRPPA SCGB1A1 KIAA1549L LRRC2 MYL6 KDM8 VIM TXNDC11 FAM222A MAZ FAM13A ANKH AGAP5 SACK1C GFOD1 ANKRD12 CARHSP1 BCAN PER2 BCL11A XXYLT1 ZNF341 ZSCAN16 CDK6 HECW2 WNT5A PTPRD ICAM1 FRMD6 CTDSP2 CUX1 CCDC91 TMEFF2 GRAMD1A KIRREL3 SP2 CCND3 TMPRSS11F FAM168A AK5 KLC1 ST18 STAT5B UBQLN1 ST8SIA6 PRKCE NCK2 PRKRA ANKRD40 CXCL14 SORBS2 TRIM37 ATG101 NDUFAF6 FILIP1 ROBO4 TUB MIOS CIRBP VAC14 PAQR7 ITGA9 CDKN2A LAMA2 ZFHX2 RORA IFFO1 ERI2 LIPA CDH3 CDC123 OIP5 TMF1 BMP8A MAPKBP1 GAPDHS STAT4 TANGO6 WDR91 GFM2 ARPP21 SEC14L1 CCR10 STEAP1B SNED1 NRP2 MFAP3L CREB1 FAM53B GREB1L GNAO1 FOSL2 ZNHIT2 POC1B-GALNT4 FAM135A USP54 ZNF337 SMG1 GLI2 MSI2 NOB1 TNS2 TTC23 BAG5 VPS9D1 CRIM1 SBNO1 DHCR24 FCGR2B BNC2 PROSER2 STEAP3 TNFRSF14 NUDT3 EHD4 BICD1 CD48 UNC45A CLDND1 ARIH2 LMBR1 FLNC LAMC1 SLC6A12 PRICKLE2 GRK6 FHAD1 LMF1 TUBB2A TMEM72 LPIN1 CTNNA1 COTL1 MYH14 FAM174B FARSA LTA4H IFI6 CCN5 CMSS1 CRLF3 RAD51 HLA-A ANXA2R HSD11B2 HEY2 HIPK1 C2CD4D HEXIM1 IRX4 HOXA3 ELOA ATXN7L3 CARD11 SIX3 PEX5L TMEM64 SPATA13 SNRK PTPRB ADPRH SESN3 OGFRL1 ZNF628 ELL DMAC2L ARRB1 ARHGAP27 ATG9B GATA6 FHL2 TMEM154 MYCL RNF43 TEDC2 CYP3A4 GLYR1 NLRC5 TTYH1 EPS8L3 ST3GAL6 PDE4C CTIF ANKS3 TMEM252 CCNYL1 COL4A2 TMEM209 RPTOR DDX59 ACSM6 PEF1 ADAMTS3 GALM IPO9 PRKCZ TIMP2 CLUH PIK3R3 ACTR3 AKT1 PRSS8 PLA2G15 CIITA RGS3 AFF3 PIK3CD PUSL1 ABR SIDT2 ERAP1 MED8 IRF2BP2 SIAH2 PTP4A2 ARAP2 RDH10 VDR CUL9 FAM228B TGIF2-RAB5IF PTPRG PTP4A3 WDR81 MYADM PDHB KRT73 DAGLA MRAP MME ALDH3B1 YEATS2 RERE CELF2 SUN2 NIN EEIG1 RPS6KB2 EHD2 SPNS3 SBF2 SEMA6A RCSD1 LRSAM1 FAM117A DOCK6 TEAD1 RHOBTB2 PPM1B CAV1 PCGF3 GOLM2 KCTD11 TUBB4A BNIP2 CYB561A3 KLF11 SYT9 UBE2R2 GALNT7 FEM1A GCC2 IL6ST SLC45A4 EID2B RCHY1 TNFRSF10B BAALC VSTM2B NAPA DMPK PEX6 CAPN12 PARP2 ZNF608 TMEM123 SP5 UCHL3 MTHFD2L RFPL1 CYYR1 XRCC3 EDEM2 SKOR1 PRTG WWTR1 R3HDML LGALS8 SPARC CFAP20DC PPP1R16A SGMS2 PDK2 TMEM50A MMRN2
Column: 42003_2026_10306_MOESM4_ESM.xlsx-Supplementary_Data_1-Unnamed_14

Paper: PMC13620132 (part 1 of 2)
